Paper: PMC6868471 (part 2 of 3)
Source: Rummagene, which extracts columns of genes from supplementary tables. Genes are given as human symbols even where the study used another organism, and not in the table's order.

Column: DB190204SupplementaryData4.xlsx-TA_IF-Symbol
Caption: Supplementary Excel File 3
Genes (1792): CTSS, MAP3K5, AAAS, GATB, FAM177A1, KCNN4, HES2, DZANK1, ATG2B, NUDT15, CLUL1, TENM3, ABCB6, PDE5A, B4GALT6, TXNDC11, RBFOX2, GHDC, EPB41L2, CCDC82, SELL, ZMYM4, PIP4K2C, CYBRD1, BASP1, ATM, ARL11, TPR, PLAC8, CSNK2A3, PCNT, PRDM2, LIMS1, FES, GGT1, RAB11FIP2, NDUFAF1, SULT1A1, NEU4, RUBCN, C10orf105, CHTF8, NECAP1, SF3B1, OFD1, TREML2, FOXP1, TNFRSF13B, CLEC7A, RASGRP2, MOB1A, SLC24A4, PIK3CA, LSG1, PVRIG, TMEM120A, BHLHA15, ARAP2, ATRX, NCF1, BLNK, P2RX4, GCAT, TPP2, CDH11, E2F3, POLR3D, WDR53, TUBB2B, VDR, ZNF430, CNDP2, KLLN, RNPEP, TTC14, MAP4K4, LIMD2, GRIK4, ABHD14A, LAMP3, RASSF2, RALYL, SLC27A2, FGD2, TCF7, GPHRB, SLC23A2, RFTN1, NLRC5, ASPRV1, ITSN2, INVS, PALD1, AHCYL1, HNRNPA3, POLH, FAM107A, BIRC6, TCIRG1, SYK, VEZF1, ARRDC2, FER, PMF1, GNA13, RIF1, BAIAP2L2, VAV1, HABP4, DDX56, SLCO5A1, LDHAL6A, DEF6, TIMP2, TRUB2, CEP68, ZNF33A, FIGNL2, COQ4, BLOC1S6, CORO1A, DIAPH2, MYL2, SYNCRIP, MYLK4, SETD7, ZNF107, CDC5L, DNAAF10, PARP14, AFF3, DGKA, PLD4, PARP3, TMC8, ARSB, KANSL2, TNNI2, FHL3, SLC35D4, SHD, TBC1D22B, ABCC11, PATL2, ZDHHC9, BCL2L10, MPHOSPH8, LRRC3, TNFSF13B, PNMA6A, SLC13A2, FTCDNL1, FNBP1, FTSJ3, TRANK1, LRRC8C, SRD5A3, SIRPB2, CCNT2, LPA, SCARA5, ASXL1, KCTD12, SP140, KAT6A, NTRK2, IL10RA, PHF14, ZMYM2, MPZ, SLC71A2, ANKRD36C, ANKRD44, PURG, SIGLEC10, SHMT2, BLK, AKAP13, VPS41, ADAM19, NCSTN, CAMK1, MAP1A, RIPOR2, TYMS, FPR3, HTR7, SLC25A47, DOLK, PPP2R2B, SORD, GOLGA3, CD19, TRPM2, MMAA, ZNF519, ATP5F1A, NUGGC, GPD1, ZEB2, NSD3, BIN2, CDH9, TNFAIP3, JRKL, ALKBH5, COL16A1, VRK2, ZBTB20, TMEM25, GLB1L2, PAFAH2, SDCCAG8, DUSP2, BRWD1, FCER1A, ZNF260, MYO1B, PTGFRN, LNPEP, LYPD6, PRSS8, GPR65, ARID2, EXOC6, PAF1, NRIP3, DOCK2, ADCY7, ARHGEF6, TLCD1, SP3, PYGM, MISP, PLCB2, TNRC6A, DIP2A, NLRP3, AKAP9, TBC1D10C, CCDC14, DFFA, LIAT1, TNPO1, TLR7, IQGAP1, KDM2A, HGH1, GFER, LRRC37B, VSNL1, CRADD, CNPPD1, NOMO3, LHFPL6, HFE, PPP4R3A, ANKRD36B, IFIT2, BANK1, HIVEP2, SOAT2, MEF2A, KANSL3, DHDDS, TASOR, TLE4, PTCHD1, MLYCD, PPP2R5C, JMJD8, CNDP1, VGF, NCKAP1L, PTCH1, RPS6KA5, ZNF431, RAB31, RSBN1L, DNAJA3, CASP8AP2, SHOC2, HECA, CYB5D2, TRAK1, CD320, MALL, TNFSF13, DLAT, PNLDC1, SDHA, TLK2, DMRTA1, TIGIT, DCP1B, KIDINS220, ABCA6, OSBP, FCRL2, SLC30A7, BEND4, FBXO17, AKT3, RUNX3, PHF20, SMIM10L2A, RNF157, CHD1, ZNF146, STAG2, SASH3, GET1, MON1A, MATR3, AP1S2, ISM1, EMB, DCXR, PTPRE, ANKRD65, MPEG1, GSTO2, LRRFIP2, PCBP3, ACVR1, MAP3K8, DEK, OTUD4, PTBP3, DOLPP1, C7, DCK, C10orf143, GOLM2, PRP4K, ZNF655, FBXO27, PARG, IL16, JAK3, FDPS, ZNF836, FAM78A, PPME1, GRK3, APEH, CLDN10, ERLIN1, SLC25A1, TC2N, TUBG1, SCRN2, SLC37A2, SLC5A11, CPZ, DOCK11, TLR4, PLA2G15, NUCB1, LAMA4, CD96, PDZK1, LYST, HSD17B14, DNAJC22, IRF2BP2, MARCKS, LRTOMT, SLC25A11, SHPK, OLFM3, ZBTB25, SAMD9, GRID1, RAD51D, EEFSEC, ADAM17, KMT5B, CCR6, ACOT2, UBASH3A, CAST, NPIPB15, WLS, CA4, TCF20, PCSK1, FCMR, PRPF3, CX3CR1, IPPK, BAZ1A, POLR1A, SOWAHB, TTYH2, ACOT6, DPEP2, ZNF106, MOGAT2, SAMD9L, PLEKHA2, MARK3, LANCL2, DYNLT2, ARTN, GATC, BMX, ATF7IP, DTNBP1, TIPE2, KLC1, TMED4, SMC5, ABCA9, PEX10, DNPEP, ZNF273, TMEM154, ZNF513, BCL2, MYH10, ABHD2, TIAL1, USP34, MTRES1, BCKDHA, TLR10, NYX, BOD1L1, PAG1, VPS33A, CHAF1A, SLC37A4, RESF1, COL8A2, CHRM3, CPS1, CD47, ROCK2, LSP1, NPHP3, DYNC1H1, NQO2, MYSM1, BTLA, GPT, NAIP, ALDH3A1, WAC, KMT2C, KLF3, MAP3K7, CPT2, PTGIS, PNISR, TBC1D22A, FBXL12, PCGF2, MOGAT1, WBP2, ZNF43, HSD3B2, CLEC18C, RABGGTA, DMGDH, CD300LB, ANTXR2, CBR1, RBMX, IFI16, ARID4B, COG2, BPI, IRAK3, ENTR1, UBR5, RECQL, GOT2, RAPGEF6, CD72, UACA, GARIN5A, PPP1R14D, RFWD3, PTPN22, ITGA9, TMEM179B, ABCC8, NFAM1, MTRR, ZNF576, AIRIM, ZNF831, POR, PABPC4L, CEP290, AP1M1, IGFN1, KCNQ5, FADS6, SPRYD3, EDAR, MLX, MNDA, MYCN, LBP, QPCTL, SETD2, PSME4, ZNF85, ATP6V1B2, CGAS, EIF5, ZNF174, ASGR2, LINGO3, MCAT, LRRC17, ZNF839, RFT1, GAB3, TAOK1, ZNF100, PNPO, RAD18, RTL4, ZNF439, ZMYND8, FAT3, R3HDML, FST, GPR26, MOXD1, NCF2, EEF2KMT, FMNL1, STK17B, TMOD4, LILRB1, ZNF747, RNF148, NIN, MIPEP, BATF2, SETX, AFAP1, AFF4, PHF3, NSDHL, TUG1, NUFIP2, STK17A, SIT1, SP100, SLFN11, ACBD4, PTPN5, RETSAT, INPP5D, GCC2, TEP1, C3orf18, ERAL1, TMT1B, C2CD2, BRD7, AGXT, FGF5, NEK5, CCND2, EPC2, ZNF708, MPI, INSC, TBCE, NHEJ1, ZSCAN2, C8orf82, TLR9, APOL3, LGALS9, PNKD, RIGI, PRPF40A, CXCR4, RASSF1, ODAD4, FRYL, CPQ, SENP6, USH1C, ADA2, NIT1, INPP4A, IL7R, LPXN, EXOSC5, FCRL1, ARHGEF10, LSAMP, RALGPS2, CCDC112, CHP1, SP140L, FAM161B, RUBCNL, ARSI, CCDC88B, SPATA2L, USP30, CHI3L2, NGEF, ETNK2, BHMT, PLEKHO1, FMO5, FUT7, CD79B, ANTXR1, ETNPPL, INSYN2B, HOOK3, FXN, MLKL, MSRB1, TTLL13, SNX16, ZBTB35, PKIA, CRP, NEMF, APC, SNRK, CPNE4, SNX20, LPAR5, ASPM, HLA-B, KIF21B, DOCK10, FYB1, SWAP70, ZFC3H1, CSF1R, BMP7, COPS7A, UCN3, TOMM34, ADM, SLN, ANKRD42, SDSL, UBQLN3, RHNO1, RASSF3, ITGB2, GCDH, ABCC9, INTS14, TRAF3IP3, TSHZ2, RHBDD2, LRP1, C4orf46, CILK1, IL27RA, SLITRK5, OSR2, C6orf62, GIMAP7, P2RY13, HMOX1, ASCC3, STK10, TRAP1, BAZ2B, CPLANE2, AGO4, EFHD1, PPP6R3, CENPF, NRAP, MRPL38, REV3L, SIGLEC5, ZFYVE26, IL17RC, PRKCH, USP15, AKAP5, SHF, BAG3, RNF26, PAN3, KIF5B, TMTC4, PREX1, KPNB1, SLC35A2, NOL8, HSD11B1L, SP110, STC2, FCHO1, BCL11A, TADA2B, PAK3, FMNL3, IRF6, TCF4, N4BP2, TMIGD1, SCN8A, NT5C2, HSPA12A, USP25, PABPC1, ZNF558, PCDHGB5, ANKRD12, ASAP1, PLK4, METTL1, POU2F2, PHF20L1, AMT, SMCHD1, PKN2, AHR, DCLRE1C, LIAS, SPIB, PGCKA1, PIK3R5, ZNF488, CLIP1, NCAPG2, MRPS18A, HAUS6, TRIM22, GALNT18, PDS5B, CINP, FMNL2, LPCAT3, CLEC4F, CD28, NCAPD2, ZFP90, LCP2, PTDSS1, ALOX12B, PCCB, DST, ACOT4, SLAMF6, NCAPG, SCAI, GNA15, USP9X, BORCS8, SCN1B, CYRIA, STX16, HACD4, C3orf38, L3HYPDH, PPP1R12A, TACC3, RICTOR, DHRS13, TTBK1, OLFM1, ACADS, FHL1, IKZF3, NKTR, REEP6, CEP112, CCR5, FAHD2A, BAZ1B, MTBP, TUT4, SKIC3, AOAH, UTRN, CHP2, BCAR3, FUS, ARFGEF1, MARS2, FANCD2, AHNAK, TCL1A, FAR1, CD86, IL17RB, SLC38A2, CHRNA4, CPN2, HDX, PDLIM5, INO80, SMC4, NMRAL1, MYBL1, MCCC2, PAPOLA, SESN3, VPS4B, TSLIG3A, TMOD2, KICS2, DOCK4, KIAA1549L, GAPT, DOCK1, KCNJ8, PTDSS2, C16orf95, LIG3, RAB11FIP5, VSIR, DCAF4, CUX2, IL17RA, RDH16, VPS8, SHBG, DNAJC30, GRIA3, CCR7, TAGAP, DDX19B, ZDHHC17, ACAP2, DDX28, SPN, MAPK9, PINLYP, PHIP, TOPBP1, CNST, ERICH4, WNT3, ISOC1, STK4, PKN1, NR1D2, POLA1, FNBP4, PCM1, ABHD14B, CYTH3, PAQR7, GSTA4, LSM12, SPTAN1, SVIL, NLGN3, USP24, CAMK1D, TMEM161A, RUSF1, SYNE4, OSR1, FBXO41, SMAD4, GALE, CARMIL3, LAPTM5, PLTP, GMPPA, WDR88, ELF2, KDELR1, VCAN, RSRP1, YPEL3, KBTBD2, NBEA, BICRAL, C16orf86, MEF2C, WDR31, FITM2, NFS1, FOXN3, ELF1, GUCY1A2, SLU7, NIPBL, C8orf33, ERCC6L2, SLC22A7, LHFPL3, RBM39, SLC36A1, DGKB, HEATR5B, CLEC17A, GET4, APOBEC3G, MFN1, PRDM8, SLC16A13, ZNF426, CSTF2, NAPSA, ZNF57, COASY, RRAGA, ARHGAP4, GSK3B, LILRB2, ANK1, PDS5A, CKM, TIAM1, FBLN1, SPECC1L, RMDN3, CPLANE1, MS4A6A, STMN2, GSK3A, PTGS1, MAPK1, GPR107, AKR7A3, IL13RA1, PARVG, EIF4G2, PACC1, HELLS, NLRP1, CYBB, CPSF4, WDR82, EPC1, USP3, CCDC196, MDH2, TANK, ZCCHC3, SLC5A10, ELOVL4, BSCL2, IDH3G, GLB1L, HSD3B7, SLC22A6, AHCY, TIMM10B, A4GNT, ZXDA, GFI1, TBC1D5, PRKRIP1, GMIP, MAP3K20, AAK1, PSMD11, PRKCB, GNAQ, PUM2, PAFAH1B1, TRAF1, TLR6, EDNRB, SMYD1, KIAA2013, NCOA3, RPRD1B, DDX19A, CYP27A1, MAPK3, TIGD6, AIM2, LPAR6, ZNF217, ADH1B, ARGLU1, ELN, MSX1, EPHX2, ASB2, TNFSF14, DCLK1, RPAP3, LUM, ZNF644, FBXL22, TCN2, MCM5, MBNL1, CCDC50, WWC3, BRD8, PPAT, GNB4, MRM1, PIK3CD, VIL1, P4HA2, CDH23, RCSD1, ACTR3B, DMAC2, OGT, ELP4, MTG1, BTAF1, LRRC28, FERMT3, OGFRL1, ARL4C, ARK2N, ACP2, LRRC75B, REL, LCP1, NCS1, KALRN, RBL2, CCSAP, CSDE1, CHST7, EPX, CDK20, DIRAS1, CIMAP2, OPHN1, MGARP, GALK1, MAP3K1, GAS7, JAML, P2RY14, ACSM1, ZAP70, PLIN5, PTPRC, HVCN1, ATG14, WDR37, PHYHIP, CAMK4, LPIN1, ALDH3B1, ALDH9A1, EML4, SPHK1, MECR, SUSD2, FAM111A, HNRNPA2B1, PANX2, EVI2A, PCED1B, EVI2B, NUDT8, PRKDC, STEAP2, EIF2B2, GCH1, CCDC88A, APBB1IP, XCR1, CD37, RAB3GAP2, BTBD1, TOP2A, CLPB, XRN1, OTUD7A, SMG1, HGD, FOXRED1, ZNF138, SLAIN1, CRYZ, ITK, CYTH1, BRINP3, TNNT3, PSTPIP1, KLHL33, ANO10, EPB41, SCIMP, SLC25A16, TUBE1, MAP4K1, IKZF1, PSPH, KIF2A, ZSCAN1, ENAH, CD244, ABHD1, PYCR2, NEDD1, SMAP2, ACSS2, HPCAL1, BCKDK, UPF2, LYN, AIMP2, WDR25, FAM13B, CACUL1, FAF1, G6PC3, ZNF267, CNTRL, SGMS2, CD53, ZNF197, REST, TRAF5, TMEM138, LRRC43, PPP3CC, VPS13C, MDFIC, MBP, CRLF3, TTN, RBM5, WAS, ZGRF1, TMEM123, OCEL1, TNKS2, STYX, MBOAT1, CERS2, NIBAN3, PDE4B, ANKRD23, PDXDC1, NDE1, FRS3, INCA1, CD1D, HEG1, WDR12, TM4SF18, TMEM181, WDR74, CEP170, AFMID, IL24, CTSH, RB1CC1, NHERF1, CFAP299, RDH12, PPP1R16A, DRG2, E2F8, ARHGAP15, SLC25A20, ITGAM, SLC25A32, AQP1, FGF7, ARHGAP45, ICE1, MPND, KDM3B, ALKBH1, KAT5, SLC25A44, COL4A4, TASL, HNRNPU, FAM3A, FEM1B, MRM3, GABRB3, OAT, CYRIB, MRPL10, JAM3, ARHGAP9, CLEC2D, PTPN6, C19orf18, CLEC18A, CCDC86, GOT1, NRL, NAB2, ARHGAP30, TMEM71, OPCML, SLC26A9, MS4A7, LAD1, C3, ZFYVE16, BNIP2, GEMIN7, PIGW, SCHIP1, DOK3, CLK1, TRA2A, CD84, ZNF761, SERINC5, SLC20A1, RASA1, MIS18BP1, KATNBL1, ZNF774, IL6ST, KCNB2, CEP350, COG8, SUOX, C9orf72, STAG1, PEX14, USP7, STIM2, TRABD2A, ALDH1L1, SAT2, RRP9, QKI, PTMS, PDCD4, PHF21A, RDH5, LHPP, THEMIS2, CCDC141, PXYLP1, ZNF442, CARD11, MYBPC2, DHRS11, PHF7, CKAP5, TULP3, SLC45A2, PID1, SMPD3, POLD3, PRMT5, DOK2, AGPAT1, GPR183, ADNP, ATR, RNASEH2B, TTC24, RNF19A, ZC3H11A, TRMT61B, LILRA1, GRAP2, TM6SF1, ATAD2, ZNF845, CATSPERG, TET2, CHD8, CDK10, SLC38A1, ELMO1, CYLD, PPARG, CDK5RAP2, LGR5, BCL2L1, MYBPC1, FLNA, KPNA1, PFN4, TMEM53, ATP2B1, ENPP6, ZZEF1, FIGNL1, RFX5, SAMHD1, SFXN4, ELMOD1, STPG2, USP47, ALG13, CD69, CHCHD5, YME1L1, BPTF, PLEK, HTR1B, CAMSAP2, FAM117B, TBC1D9, SLC9A7, GIT2, CTDSP2, SCAF11, UVRAG, POLR2H, ERGIC2, PARS2, RHOH, C1orf210, TAPBPL, CTXND1, MTDH, FCGR2B, CTH, PARP15, PGAM5, SACS, LYAR, SIGIRR, PRKD3, WNT16, C19orf67, POP1, ACSM3, PCDH7, USP1, BABAM2, DAPP1, ROCK1, ATXN1, PIGG, DYRK1A, ARMH1, BICD2, ASL, ITPR3, EYA2, FLI1, PYCR3, YRDC, TRDN, IDS, TNRC6B, GNAI3, SUGCT, ZNF41, CDCP2, ZNF652, RB1, ECE2, SPRYD4, CD22, CNR2, DARS2, MISP3, P2RX5, KMT2E, DCAF6, RPS6KB1, HYAL1, ANXA1, CEP85L, FUOM, NFATC2IP, SNN, ANKFY1, NIT2, PZP, GLIPR1, PRRX1, USP6, JAK2, NUDT6, DCP2, FCER2, KDM7A, MOAP1, IQCH, NAGS, ARHGAP25, PEX5, JHY, SMPD1, ARNT, SIGLEC6, DGKD, FAHD2B, CD300A, SATB1, SLC40A1, CTLA4, ZSCAN21, FCRLB, PDGFRA, MLLT3, OGFOD2, MS4A14, C1orf56, TMEM131L, CEP192, TMOD3, TMEM38B, ADRB2, NARS2, MATCAP2, PIK3R6, RTN2, GNG2, LYRM9, LEAP2, FCGR2C, CLEC4C, CD247, TST, KLK5, PRORP, EFCAB14, ZNF491, SNX2, P2RY10, XPNPEP2, ST8SIA4, SEC23B, FCRLA, NFATC2, MT1F, MPDU1, LY86, AGGF1, RELT, OSCP1, GSS, TMEM177, MAGIX, STAC, RABEP1, RBM17, RTL8B, FAM76B, TLR1, NRDC, CLEC10A, THPO, B9D1, TLR2, IL12RB1, MYO1G, ZNF718, MAP4K5, SLC25A48, CHML, GJB1, SH3BP1, ADARB1, VCPIP1, KCNT2, FLT3LG, ITGAX, ETS1, PLXNC1, LRRFIP1, IDNK, AHNAK2, CSF3R, HOXC10, SLC22A12, AKNA, UBP1, MRPL2, ACOXL, CHD6, CCDC91, FBXO32, BACH2, ADRA2A, TTC17, TZMP1, CREBZF, FAR2, CASQ1, NEK9, MS4A1, MYO1F, MLST8, KDM2B, SPI1, AP1M2, C8G, GZF1, TEX44, SPATA20, HERC1, EHBP1L1, THAP8, NOTCH2, AGBL4, WDR26, IHH, RAC3, RELCH, LPAR1, ANKRD63, SPACA9, RAC2, CGREF1, SIL1, CTF1, GLOD5, MMAB, TMEM169, KIF20B, PMS2, SLC26A8, CNOT1, TECR, SP1, NSUN3, MSR1, CIMIP2B, PIGV, SMYD5, SCRN1, TOP2B, GPBP1, CRIP3, TMEM115, ALDH1B1, RASAL3, ANKRD36, ADRA2B, ATP8A1, IRF8, MED13L, NOMO1, KCNV2, TRPC7, ANKRD13A, ZBTB18, STK32A, GRK4, GGTLC2, FOLR1, MSH2, MSH6, CLDN2, ADAM33, LY9, SLC51A, LAT2, ITGA4, TXLNB, NAPA, DAPK1, ZNF33B, CDK13, DOP1B, CAPZA1, RBMS3, INIP, ENTPD1, TTC23, CCDC80, EAF1, SLC25A10, ATPAF2, KLRG1, MARVELD3, WDFY4, PAPPA, SPATA24, COA7, LIMD1, HNRNPH1, ACSBG2, PTEN, FYCO1, ITGBL1, ISM2, TAF1, NEDD8-MDP1, MRPS2, BCLAF1, DIABLO, BIK, SLA, STRN, ZNF292, DRC3, APOBR, CNIH3, DESI2, LILRA4, TLCD5, ZC3HC1, NBPF3, DHODH, TNFRSF13C, AGAP2, PAX5, CREB1, POLE, COP1, CENPI, SIRT3, CRYBG3, YEATS2, SLAMF8, RHOQ, PIK3CG, PCK1, BDP1, DNAJB5, TMEM139, PFKFB1, ITSN1, FGFR4, CD1C, BIRC3, PLXNA4, HIVEP1, CDC50A, ATAD2B, ACY1, SUN1, BRWD3, MMP9, AKR1C2, TESPA1, TTC23L, SON, FKBP4, RBP5, TNFRSF1B, TBX18, JMJD4, CEP162, ODF2L, MTNR1A, PTER, HCLS1, PGBD1, SMARCAD1, TM6SF2, DCANP1, DNAAF19, NR2C2, RBPMS2, FILIP1, PKLR, MT1H, CD70, TPM3, RRP8, ZSCAN5A, BET1L, MRPL37, SEMA3C, ZSWIM1, MYO9B, ARHGAP22, CIITA, SPG11, RNASET2, RNASE6, ENPP2, ADCY2, SLC6A12, SLC39A11, SLA2, RASSF5, GDPD3, VASH1, TEFM, TPM2, OGN, AHI1, CACNA1I, CHD2, SEC16B, BRCA2, FILIP1L, ARSF, ADCK1, TACO1, PTPRCAP, PIK3IP1, ALG8, RHBDL1, TIMM50, ITGAL, SLC3A1, ZNF562, AOX1, NMNAT1, ZNHIT2, LUC7L2, TMEM150A, MYL5, ZNF518B, TBXAS1, RSF1, SLC7A6, ZNF766, ZNF182, PRKX, DUSP10, ACOT1, SMIM10L2B, PHACTR2, CAPN6, VPS13B, RYR1, PDIA5, ZNF396, SDR39U1, FLNC, FLRT2, ZNF638, SLC39A14, CELF2, ATP5F1B, CCDC136, IFNAR1, ORAI3, SPATA4, SEH1L, TERF2, CD55, PRPF4, SLC33A1, HOMEZ, MGAM, FCGR2A, PRDM7, ABCA1, KCNJ3, ZBTB1, SUCO, TACC1, SHISAL2A, JMJD1C, EEIG2, PBRM1, PSD4, GEMIN5, ZNF385D, FCRL3, CLN6, AARS1, KIF11, URGCP, FGD3, LONRF3, OTULINL, CARMIL2, HACL2, HDHD3, SMIM1, ADAMDEC1, ZNF784, SLC9A9, C1orf162, HERC2, RAB29, TNKS, TWSG1, NCR3LG1, WWOX, APAF1, HEY2, FCHSD2, CORO6, DDX60L, PPM1M, ZFPL1, EFCAB11, RNF167, TBL1XR1, ACY3, CEP295, JAK1, SMTNL2, MOGAT3, PRKACB, ARRB1

Column: DB190204SupplementaryData4.xlsx-Acute_tubular_injury-Symbol
Caption: Supplementary Excel File 3
Genes (290): HDIP1, CHRM5, ST6GALNAC2, RUNX2, EEPD1, HSD17B12, SMURF1, HSPA1B, GOLGA8R, NEK5, FBXL22, GFM2, MZT1, CYB561A3, SIPA1L2, SERPINI1, MPV17L2, NOL12, ATG7, ARHGAP5, TMT1A, PPP2CA, HLA-DOA, ADAM21, HAPSTR1, KCNH2, PPM1D, NIPAL1, FHL1, F8A1, FRMD4B, SNX14, NMT1, PRSS8, GUCY2D, NEBL, ARV1, CCDC3, BOC, VSTM2L, TMED7, RPAP2, COL9A3, ELMOD1, HOXC10, ZNF396, HINT3, CDK11A, USH1G, UQCC6, POU2AF3, GPATCH11, PRUNE1, FSIP1, SHD, PARP2, MAP6D1, ZNF107, TMEM41B, HFE, POC1B, CARS2, OVOL1, LRRC58, ZNF34, ZBED5, ABHD17B, HTR7, OLFM1, FAM177A1, CTAGE15, OCIAD1, CTSH, RHBDL3, ZSWIM6, NAA30, LRP2BP, EPSTI1, PPM1J, ZNF676, AGT, CSMD2, MLANA, QTGAL, HMGXB3, CASD1, HOXA7, BCL2L10, VSNL1, TSPAN12, THUMPD2, STN1, PTGES3, LONRF1, SPON1, ZMPSTE24, SLC71A2, PON3, HEATR6, UBA5, SNX2, SCFD2, LY6E, NRG1, EDC3, OR51E1, RGMA, SLC25A30, FECH, ADAMTS2, ZBTB10, DCPH1, TMEM39A, FKBP15, MRPL42, SIGLEC16, ETFRF1, CTDSPL, RBM24, PIGG, ODAD3, MAP1A, WDR76, P2RX4, LMBRD1, PYGM, CEBPG, STAC3, BCL11A, ZNF44, OMA1, CAVIN4, GRIK4, PLEKHG4, FCGR2C, CHAC1, MAB21L1, JKAMP, RNF133, NUDT9, SIGLEC5, FAAP24, TEDC2, UFM1, FBXO31, CCDC148, MUSK, MYBPC2, SERPINF1, UBE2K, GGT1, CTTNBP2, GDF6, SPIN1, RBM45, NMRK1, GHRHR, SHF, MICAL2, SLAIN2, BAMBI, CYP2R1, MYO1H, ZFP37, JHY, TAC1, GIN1, DECR2, VPS54, AURKC, ETNK1, FPGT, LRRC3, BCCIP, TENM3, SMIM35, FAM81A, FRA10AC1, GCNT4, ADAM23, WDSUB1, APBA1, AOAH, LIN7B, SBDS, KCNH8, TGDS, CATSPER2, ARL14EP, RNF148, LIAT1, CD72, TMEM38B, NAP1L2, KCNQ5, XPA, UMAD1, MYH7, MGAM, REPS2, SLC15A4, PTPRH, CETN3, NPIPB15, PLXNA4, SPMIP5, RAD54L2, STXBP3, ANKRD22, MACROD2, CENPO, WDR27, NLRP2, TMEM121B, LYPD6B, SMC1A, DPM1, RASSF10, IGFN1, ZNF169, COG4, LILRA4, TIMD4, RYR1, TNNI2, FGA, RUFY1, TUBA4B, ZNF277, CASQ1, DDX11, LRRC19, GPBP1, SOCS2, MFAP3L, CMTR2, IFIH1, PTER, PHF11, FAM169A, STEAP3, SPIRE1, TRIM25, ADAMTS14, TBC1D7, FYCO1, SUGP1, CPNE4, CRYZ, MCF2L2, LRPAP1, RIPK1, DAZAP2, SPAG16, SLC35E2B, TNFSF13, CFAP97, FAT3, DNAJA2, E2F8, UPP2, ST3GAL3, CARHSP1, DYNC1I1, LRRC18, PLAG1, SWT1, TMEM17, RBM20, FAM149A, ZMYM5, CHIC1, SVIL, ST7L, CDC37L1, TMED5, PDCD11, TBC1D22A, HABP4, ZSCAN12, PARP9, ANKRD23, PMPCB, ACTR3B, YEATS4, SULT1C3, EIF1B, MACIR, MYLK2, TMEM169

Column: DB190204SupplementaryData4.xlsx-Arteriosclerosis-Symbol
Caption: Supplementary Excel File 3
Genes (1006): ZGRF1, SIM2, PDPR, TMEM45B, OGFOD1, ZNF654, CCP110, DHX15, VEZT, ADM, ANKRD13A, C3orf38, CEP112, PLOD2, MPND, ZNF320, RANBP3L, SLC4A8, SLC71A2, S1PR1, TM4SF18, SDR39U1, PPP1R2, CBX1, NCOR1, FRYL, HNRNPL, HEMK1, KCNG2, FAM107A, PPP2R5A, RAB33B, ZNF816, CEBPZ, PFKFB1, MYH4, XPR1, ST3GAL3, PROX1, RSAD1, FBXO38, IFRD2, TM7SF2, STRBP, DRG2, PAN3, PHF20L1, DCAF6, ZNF841, TUT4, LRPAP1, NYX, ZBTB20, INTS4, SYNE2, DNTTIP2, AVPR1B, SYNGR3, UTRN, COL28A1, GP2, CCDC178, IGFBPL1, PRDM7, SMC5, GDAP1L1, LIPH, FOCAD, FTCD, IRX3, SYCE2, MAST2, CDC5L, TUG1, BLNK, TMEM8B, TANGO6, IGSF22, MFSD6, MRPS18A, SCFD1, PHF3, KIF20B, SLC38A3, POLR2J2, SNX16, VEGFB, SYNCRIP, IWS1, ZGPAT, USP44, GET4, FAM13B, DYRK1A, RAVER2, SRSF6, HDX, ZNF439, VPS13C, CAPN2, ZNF675, FAM174C, NR5A2, PLEKHH2, TMEM263, NIPAL1, GCNT4, VRK3, MYO5B, EPCAM, ZNF280D, SWAP70, KCNJ1, SDSL, NTMT1, TMEM123, GNA12, SLC5A3, COX14, PRDM5, TPM3, ZNF207, BAZ1B, NUP85, MED13, MSANTD2, OXR1, ZNF430, CDK10, MYO1H, ATG4D, SLC39A11, DNPEP, DFFA, SIGLEC10, IL17D, SLC25A47, SLU7, LEP, REL, POLR3H, NAA15, RBM12, MYO5C, ZBTB2, ZNF382, NASP, IRX1, TMEM138, PKNOX2, ZFAND5, HNRNPD, TXNL4B, BAZ2B, ARID4B, BRD7, SLAIN2, POU2F1, SLCO1A2, ERMP1, CHST3, ASH1L, PFN3, ZRANB2, PAQR8, RAPGEF6, CBLN2, STRA8, ATRX, C5orf24, ATR, SYTL4, GNAS, SNCAIP, MPHOSPH10, CUL1, SCAF11, MARK3, CLDN16, CBY3, CLCN3, RANBP17, SLITRK5, CCNT2, SART3, SLC12A1, FAM43A, UNCX, DENND4C, CCNT1, ALX3, SLC37A3, CDPF1, METTL1, CCDC47, CSDC2, TIAL1, ZNF415, LRRFIP1, NOP58, HNRNPR, KIDINS220, DELE1, NUP133, MAP6D1, SLC11A2, CSMD3, ALDH1B1, GCDH, FER, LBP, GALE, PSMD1, DEK, BICRAL, SIRT3, SPMIP4, CADM4, BLTP1, UBXN4, UPF2, PHAF1, FBXO17, COG8, ADAM21, SCN8A, OAF, ZBED5, CHURC1, ADSS2, PLEKHA1, MECR, RFFL, NTRK2, ZDHHC24, RTN3, RALGAPB, BLVRB, CPSF4, ZNF678, CPVL, ZNF506, KLHL14, ZNF136, HNRNPA3, DHRS1, AIFM3, ATAD2B, RSF1, PCDHB3, ZNF90, TUBG2, EPRS1, SREK1, PDSS1, RFX3, PSMG4, MTG1, DICER1, KIZ, ERICH4, GNAQ, CCAR1, AGBL4, TSPYL5, FAM171A2, FYTTD1, RSBN1, NEDD8-MDP1, CD69, MANEAL, PHIP, TMEM168, MGAT5, QKI, FRY, VRK2, RASSF4, SIRT7, DEGS2, LHPP, POPDC1, PEX11G, SYT6, FUBP1, FBXL22, ANK1, APC, PEX14, NKTR, NIPBL, WIPI1, BCL2L10, RBMX, SHBG, NUDT8, POMGNT1, MBD4, PDS5B, TUBAL3, PDCD10, NAGPA, BAZ1A, CHD7, EIF3A, TRIB2, LNPEP, EDEM3, STAG1, ZNF14, RASSF9, MATR3, ADGRF3, NFAT5, HAS3, NSD3, PAK1, SERBP1, PTMS, NRDC, PIGL, VPS54, RAB6B, PAOX, CDIP1, DRD5, IL22RA1, CPNE8, TASOR, DRC12, HSPA2, LRRC69, RPS6KA5, KTN1, BANK1, ZNF644, C6orf62, ZFYVE16, SGIP1, LIN9, TMPRSS3, SMG1, RNF133, TRA2A, SLC25A11, AMMECR1, U2SURP, CPLANE1, MNS1, HSF2, KMT2C, PABPC4L, ASCC3, USP13, HNRNPH3, AK7, ATP2C1, FSIP1, RNF157, TFAP2B, DDI2, ZNF200, USP7, MOXD1, ETAA1, OR2T3, XRCC4, LRRC1, LGALS8, PNPO, GEMIN5, MBD2, SP3, CADM1, THOC1, ERBB4, ARMC8, TMEM79, C2orf81, GNB1L, C16orf86, OSBPL9, MTURN, TMEM132C, ABCA4, BMP6, CEP295, ANKRD54, SHC3, SCAPER, ZSCAN23, SRSF1, PCM1, MGMT, ANKRD36C, NIFK, RPP14, FUOM, CES4A, TEX44, TTLL6, GNAI1, HNRNPDL, SLC38A6, UBXN7, GCC2, PRSS16, ZNF180, CHST1, TLK1, HOXB9, MYH1, GLDC, RIOK1, TTC17, BEND4, NKRF, DAPK1, PLCB1, ECSIT, AAAS, JMJD1C, DNASE1L1, DBH, SLK, TMEM143, ZNF638, RALBP1, GPR174, DST, ARK2C, ANKRD17, DNAI1, INTU, PPP2R3A, ZFTRAF1, NOCT, ZNF525, PLA2G15, CD55, TAF6L, OSR1, ACE, LNX2, SLC25A18, SUSD4, DDO, PTPN13, HNRNPA2B1, ERC1, SAPCD2, LRRC43, RMI1, ZNF223, ZNF491, NUP88, ARID2, M1AP, BIN1, TESMIN, ZMYM4, INSC, KIF2A, C1QL3, STK17A, PCDHB11, APELA, VSNL1, AGPAT4, DLG3, CERS5, TIMM10, TCEA2, FOXC1, CTNNAL1, DHX9, STK32B, KAT6A, NOC3L, GTF2H4, HIP1, NUP153, PWWP2A, COBLL1, ZNF888, NOL8, VPS41, ZCCHC8, DNM1L, SECISBP2L, DUSP15, DHRS7, WDR25, HNRNPA1, SOCS5, KYAT1, CD24, NR1H3, ZBTB1, RAB11FIP1, C18orf54, REST, NRG2, GCHFR, ZSCAN21, ELF1, KCNH2, TST, MAPK1, SHTN1, PDS5A, NEMF, NPAS3, MCAT, ASNS, SMARCAD1, ZNF766, PEMT, SLC25A16, PLAAT2, WWP1, SPATA33, KIF5B, LRRC23, RASGEF1B, PFKFB3, MAP3K7, FAM3D, NSG1, EIF5, MTMR12, PSME4, MECOM, HOXA2, RSBN1L, CASP8AP2, MACF1, ZNF41, KCNMA1, SENP6, GRB10, ZNF146, TRPC7, CTXND1, DDR1, EFCAB14, SETDB2, ACP2, ZNF260, ABCA13, ZNF600, SMIM35, PLCD4, SETX, SPATA31G1, ERLEC1, SMURF2, ABHD15, ANKRD28, CIP2A, NBPF8, ZNF530, DENR, TET1, ZBTB24, ZNF211, ARFGEF1, FBXO6, KPNB1, KIAA0586, TMEM237, SHMT2, SETD2, DDX28, NCBP1, JAM3, RBM7, CD22, CRYBG3, RABEP1, RBM17, TSPAN8, HAUS7, SLC2A8, FAM20C, KCTD16, NGF, SRSF5, PAXBP1, RAB5A, SLC20A1, CCNL1, TANK, RDH5, MSH2, PBX4, ARTN, SLC35F3, ERCC3, BATF2, POLL, ESRP1, CD47, ZNF420, EXOC6, NFXL1, CTNNB1, SCUBE2, SLC25A1, CSDE1, CAPRIN1, ALDH4A1, HNRNPK, DMAC2, ABI1, MIOS, NPHP3, TPR, ODAD4, ASPSCR1, CPE, RLF, VPS13B, HK1, RPS26, BFSP1, EVI2B, COQ8B, TUBG1, RITA1, BCLAF1, SUPT20H, TIMP4, DENND2A, TMT1B, ZFP2, ASPRV1, CEP290, OGG1, ZNF85, SNTB2, COPS7B, GPBP1, TACO1, ARFGEF3, ZNF484, CGREF1, MAL2, SHISA9, SLCO5A1, BPTF, MAJIN, GPHRB, KIF27, ZFP1, DCLRE1C, HLA-DRB3, BRD10, ATP2B3, ASPM, SLC35B3, WDR93, CHD9, ZNF350, EIF3J, PDIA5, IRX2, TRIM2, L3HYPDH, NCAPG, HIVEP1, MTDH, ITPK1, CD46, CCSER2, ZNF485, USP34, SDCBP, PRKCQ, NUFIP2, DDIT4L, GPC6, TBC1D31, IRX5, LRIF1, ZFYVE19, UBP1, STX17, PPWD1, PLEKHD1, MMRN1, SYCP2, DDX18, SACK1F, KLF5, CAMSAP2, SLITRK4, TJP1, KCTD9, ZMYM5, BIRC6, WAPL, ZFC3H1, WDR75, TOPBP1, METAP2, DNAJB5, CEP128, DOCK1, ROCK1, ZNF189, LSM14B, KPNA1, EML4, STRN, NT5C2, HARBI1, BIK, USP48, BDP1, STK38, ERGIC2, ZBTB35, ADCK1, ZNF292, TARDBP, AMPD3, HNRNPUL1, POLR2H, GDF3, GOLPH3, RNF135, CDH22, PABPC1, NAT9, PPP1R16A, FAM124A, ZNF559, PPT1, ZNHIT6, GHRHR, PTPRD, INTS6, TFAP2C, CFAP97, ZNF182, PPP6R3, ZDHHC14, ZNF558, DENND1B, PERP, PAFAH1B1, SSTR5, EHF, IFT80, CLBA1, ZNF880, FOXP1, STT3B, WDR43, DCSTAMP, KPTN, ACSS3, NVL, SRSF2, PIP4P2, METTL24, KMT5B, TOP2B, TRAF5, CCNI, CD2AP, SON, ALOX12B, NAPSA, HMCN1, MRM1, PAPOLA, CLK1, ZNF800, LRBA, ATG12, PRKX, OTUD7A, USP24, PRKCI, BCO2, ATP8B1, CARMIL1, RNF2, RAD51D, NWD2, ADAM20, FAM171A1, SMUG1, TMEM53, MGAM, CREB1, KIAA1143, ITGB1BP2, ADAM17, LYPD6B, NCS1, TEX10, TMEM86A, HELLS, HNRNPH1, XRCC5, TYMS, BCAT2, CLDN19, MYO9A, F12, MIER1, COP1, UTP23, SRRM4, WRAP53, CEP95, CRYM, MYSM1, LYAR, COQ4, INSRR, SLC35D4, SMIM1, HSD17B14, BIRC3, GPR183, PIBF1, POF1B, ASL, CXCL12, FNBP1, SLC14A1, PCSK5, SOCS4, MMS22L, ATAD1, VGLL1, B4GALT1, LRRIQ1, SCAF8, TAS2R19, FOXP2, DENND4A, SLC15A1, ICMT, UGT8, FCN2, INTS15, TMX4, HOOK3, ZNF33B, ITLN1, KMT2E, ABCG8, NAALADL2, LRRC17, SLC46A1, ZNF197, WAC, ZNF761, RAB11FIP2, HEY2, PCTP, VEZF1, ZNF253, SH3RF2, TRIM45, ALDH3A1, APEX2, LRRFIP2, ZSWIM6, HOMEZ, SMARCA5, TNKS2, CLEC18A, PRPF39, ABLIM1, CKAP5, PLAU, LRTOMT, TGS1, TRAM1L1, AEBP2, TAOK1, CCDC14, CAST, HSPBAP1, OCLN, TTC3, TTC27, CTU2, PGBD1, MPST, ARAP2, GNA13, RIF1, CACNA2D3, ZNF268, PARVB, ZWILCH, SNRK, BACH2, TCEAL9, TMPO, MAP4K5, KDM7A, INO80, MSL2, PPCDC, TNPO1, PLCD1, ZNF518B, COL13A1, ZNF853, ROCK2, VPS45, SS18, UMOD, SKIC3, SMARCE1, PCDHB7, ZNF286A, HNRNPU, TM6SF2, MLLT3, ARSI, EIF4G2, NME9, USP25, UBR5, SLC9A7, RBM39, ARHGEF38, ACBD5, NXPE3, PYGO1, WDCP, FRS3, SDCCAG8, CAMK1, RTKN2, NEFH, OCEL1, MRPL38, SLC39A8, ZFPL1, SPATA13, HAUS3, ZNF655, FAXC, MYL5, SNX2, RSRC2, FBXL12, ATG2B, PIK3C2A, NCOA1, PTH1R, THTPA, ANKRD18A, ZNF565, CLEC18B, AGBL2, PDCD4, FIP1L1, HRCT1, HDAC2, PCDH19, PCNX1, TES, EIPR1, NFE2L3, SKAP1, FLVCR2, SRD5A1, XDH, CDC42SE2, TBC1D4, RBPJ, ARFIP1, STK32A, FAM124B, GRIN2B, SF3B1, SGMS1, OGFOD2, FNBP1L, THRAP3, PDE1A, GPM6B, PCBP3, HECTD1, ZNF708, IQGAP1, C9orf72, ICE1, RPS6KB1, MYH2, SRSF11, CYP2C9, PTBP3, GPM6A, PRP4K

Column: DB190204SupplementaryData2.xlsx-Figure_1_data-Symbol
Caption: Supplementary Excel File 1
Genes (611): ASPNAT, SLC13A2, GBP5, TM6SF2, CABP1, FCGR3A, NUDT8, VSNL1, DUSP10, SOCS3, NYNRIN, TNFAIP3, BHLHE40, CLEC4A, EGR3, CD53, MYLK2, LDLR, SLC25A45, TLR7, S1PR5, MNDA, USH1G, CEACAM4, PPDPF, LEP, LILRB3, ITGAX, FABP4, CLEC4F, C11orf42, UPB1, MYBL1, LGR6, GFI1, FSD2, VMP1, HSD3B1, CRYBB3, NECAB1, CCL3, CFAP100, SLC4A10, OSM, FOXF1, ICAM1, OSR2, SLC39A4, RUNX1, GPR27, C1orf210, ADIPOQ, SNAI2, TRARG1, SLC25A25, KIF19, CXCL2, RAP1B, SLC22A7, EBF3, TREM1, GPR37, MAB21L3, CCL8, ATF3, GPR183, CXCL3, LRRTM1, NLRP3, P2RY13, ABHD1, WEE1, ACTRT3, EEF1A2, SERPINE1, RELN, MOV10L1, DUSP6, NANOS1, FYB1, CSF3R, LCP1, PLA2G2D, MB, ITGB2, S1PR3, TIMP4, PADI2, TNFRSF9, NKPD1, KCNJ12, TUBAL3, GREM1, TST, ZAP70, CYP26B1, RIPPLY1, RHOB, MOGAT2, MSRB1, ADAMDEC1, TCEAL2, HSPE1, COL17A1, THRSP, PRR11, IL7R, APOBR, RBM44, PATL2, NAMPT, WAS, CCDC112, PPP2R2B, FOLR3, THEMIS, DYNLT4, CKM, FCGR2A, PXMP2, PARP15, CD300LB, ARHGAP11A, VNN2, CLC, TASL, CST7, ZNF835, RAD9B, MYADM, ATP1B3, ADAMTS1, NR0B2, BTG2, ADH1B, FAM222A, CFD, FCGR3B, HSD17B6, PSTPIP2, MILR1, CYP4F12, ITGAM, MYO1G, GPR179, CHRNA10, FPR3, CD86, CCR6, CCDC82, CXCR2, CLMP, NR4A1, CATSPER3, TLR2, PCED1B, TRIM46, SLC25A34, SELPLG, SRRM3, PLK3, CXCR4, THBD, PRELID1, TMOD4, ACTA1, CXCR1, KCNK3, TMC1, COL11A1, GJB1, DCXR, NCS1, ETNK2, RGS2, BACH2, CXCL8, HES2, JUN, TNFSF10, EGR1, CEACAM3, IGSF10, ADARB2, NPIPB3, ITGAL, DOCK2, FBXO32, GARIN6, C16orf89, RPS26, XCR1, LIF, TMEM217, H4C4, FFAR2, RIMBP2, COPS2, TMEM125, RCOR2, FPR1, TREH, PDXP, TMEM120A, ARL4C, PDK4, IRF8, ADAMTS4, ENDOU, CISH, SLC7A11, PDE4B, PLIN1, SLC20A1, CLEC4E, DUSP5, TRAF1, RETN, PKD1L2, RBM24, CXCL1, KLF10, AKR7L, SLC7A13, AKR1B10, GADD45B, JUND, RAC3, RAB26, RGS10, XIRP2, CCL2, TMED7, VCAM1, ABCA4, BIN2, CD207, CA4, CD3G, CSRNP1, HNRNPA1, FMNL1, GCM1, ETV4, CRYM, TTC24, ITPRIP, HTR6, NEFH, CTLA4, TMEM178B, CD84, AZGP1, ACOT6, SLCO5A1, ACSM1, CD55, RDH8, FCGR2B, DRC12, SLC7A10, PLIN4, DUSP2, FASN, GPR34, PLAUR, MYCN, HMGA2, ZSWIM4, RGS16, PPP1R15A, C9orf72, LCNL1, UFSP1, TMC3, MMP9, GJA1, HAUS3, E2F8, KLF4, IKBIP, HPD, BTBD8, FGF7, CYBB, CD3E, EMB, PLAAT2, SLC22A24, C10orf62, GPR3, CCDC68, TMEM154, ABCG5, PLCB4, GBP2, PIK3CG, CREBRF, IGF2BP1, PER3, AGXT, ITPRIPL1, PHF24, ZFP36L1, H3C1, ASIC2, C5AR1, PRDM1, EPHB3, ANKRD36B, EGR2, ZNF100, S100A9, FOSB, BIRC3, DLK2, REM2, IL6, SEBOX, ACY3, CH25H, GEM, THEMIS2, CEBPA, PRPH2, GLP1R, CCN1, DPT, NPIPB5, BEST1, GPBAR1, TAGAP, EID3, NT5C3A, H1-1, TBX18, PIM1, MROH5, GDF15, DOCK10, ZFP36, KLHL6, PDE10A, FMO3, PSTPIP1, DLEC1, PON3, RASL10B, RBP4, BMAL1, SLN, R3HDML, SHOC1, ITK, KCNK10, CLEC2B, TMEM156, ATP8B3, CD96, WSCD1, ZNF670, HPSE, C11orf96, OSCAR, RTN1, RDH12, GINS2, PPP1R1A, LAPTM5, CCL4, PTPN22, CYP2J2, PDGFRL, SIGLEC10, SAMD5, MYH15, FMO2, GPR174, ABHD14A, CLEC1A, GPR35, KLF6, MAFF, TOP2A, PTPN5, RRAD, NPTX1, NXNL2, RET, MROH2B, UGT1A7, PROK2, GPR15, ADGRE3, TLR8, APELA, S100A8, CSNK2A3, RASD1, PRKG2, PPP1R16B, H4C2, SYCP2L, CRIP3, EDN2, LSP1, PDPR, FOS, ANLN, HBG2, CENPF, GRIK1, PIM3, ASPM, PTX3, MYH7, JUNB, HSPA6, MYO1H, ADRA1B, KCNB2, PNPLA3, LYZ, MYOZ2, NFKBID, HBEGF, PARVG, CYTIP, ARRDC2, SLC10A1, MYO1F, HCRTR1, APBB1IP, GNG4, B3GALT2, MYBPC1, LOC389831, GPR141, MYL2, FPR2, IL17D, PRIMA1, CLEC5A, ICAM4, OLFML3, ADIRF, PRR36, PLN, ANXA3, DIAPH2, GLMN, IL18, NFIL3, GCAT, PADI4, NUSAP1, LAMP3, GPT, TREML1, TOX2, MFSD2B, PTTG1, INPP5D, EVI2B, ANKRD22, INKA1, PDCD2L, HES1, CHRNB2, GNLY, ECEL1, DLGAP1, RNFT1, IER2, SCML4, CCDC144A, ST8SIA4, TGM2, ACTN3, PTGFR, TNFSF9, SELL, LRRC18, DRICH1, FOSL2, CYP2S1, CIDEC, FGR, BCL3, GDPD4, DUSP1, BCL2A1, ABRA, TNFRSF13C, ZC3H12A, CD300E, CSTA, HSPA1B, KLB, SELE, MYH1, IL18R1, ADCYAP1R1, ELF3, NR4A3, SLC2A3, NR4A2, CALML3, IL18RAP, IL1B, TRIB1, SCARA5, SNCA, TREM2, TEF, CCDC88B, CNNM1, SLAMF7, KLRD1, SPSB4, CLEC18B, CTSS, MAP1LC3C, NRARP, LHFPL4, PHLDA2, PLEK, CCL20, IRX6, TMEM119, IL2RG, TLR1, FOXS1, CD69, CDC20, SLC16A13, PLAC8, CD37, SLC25A47, NOL4, F12, CFAP47, PKD1L3, NEFL, PROC, CIDEA, SLAMF6, DNAAF8, CLDN19, CD70, SLC25A10, DUSP8, TAMALIN, CGREF1, NEB, CA8, RAB27B, RECQL4, SCN3B, TNNT1, PTGS2, FCN1, SPI1, HLA-F, HAT1, LY9, MEFV, FCHO1, NCKAP1L, YPEL2, CCDC8, TCL1A, ICOS, WNT11, SPMIP5, FCAR, LILRB2, CYP2E1, MFAP5, NR1I3, DTHD1, SLC26A8, KIF11, MCL1, RAC2, TLR6, RGS1, HCK, NFKBIZ, PTP4A3, POU2F3, IL1RN, ZNF267, ALOX15, ITGA4, HEATR9, CPNE6, DES, UHRF1, CARD11, GAL3ST1, BRCA2, FXYD5, MYC, NEU4, KLHDC7A, C22orf15, C11orf21, CYSLTR1, PTPRC, MYH2

Column: DB190204SupplementaryData2.xlsx-Figure_5A-Symbol
Caption: Supplementary Excel File 1
Genes (5): ADH1B, ITPRIPL1, ETV4, GREM1, CFD

Column: DB190204SupplementaryData2.xlsx-Figure_5C_D-Symbol
Caption: Supplementary Excel File 1
Genes (104): RAC3, MYCN, ADRA1B, SPSB4, TEF, KLB, SLC22A7, KCNK10, R3HDML, SLC22A24, SLC7A13, PHF24, CRIP3, HPD, TST, RIPPLY1, GCAT, PXMP2, CYP4F12, NUDT8, MOV10L1, SLC25A10, MSRB1, CRYBB3, C1orf210, TREH, AZGP1, C16orf89, TMEM120A, NR1I3, CLEC18B, TMEM125, F12, GARIN6, HES2, UGT1A7, AGXT, CGREF1, SLC39A4, KLHDC7A, CYP2E1, TMC1, GDPD4, TUBAL3, RECQL4, PDPR, PPP1R16B, KCNJ12, DRICH1, CFAP100, ETNK2, ASPNAT, NEU4, GCM1, GJB1, PPP2R2B, HSD3B1, CALML3, ACOT6, PNPLA3, UFSP1, ABHD14A, GLP1R, SLC25A47, C10orf62, PDXP, PROC, MOGAT2, UPB1, ACY3, DCXR, CATSPER3, CABP1, APELA, GAL3ST1, NCS1, GPT, SLC16A13, SLC7A10, CSNK2A3, PER3, DNAAF8, SLC26A8, C22orf15, CA4, TM6SF2, IGF2BP1, RBP4, SLC13A2, AKR7L, RDH8, GPR179, RDH12, CRYM, USH1G, CYP2J2, SPMIP5, CPNE6, FAM222A, PADI2, NOL4, SCN3B, SLC25A34, LRRTM1
